Paper: PMC4116514 (part 3 of 10)
Source: Rummagene, which extracts columns of genes from supplementary tables. Genes are given as human symbols even where the study used another organism, and not in the table's order.

Column: oncotarget-05-3697-s001.xlsx-487_CGC_genes-Symbol
Caption: Biotechnology Information (NCBI) [14] databases, 538 genes had official gene symbols and Entrez IDs (**Supplementary Table S1**)
Genes (481): ABI1, ABL1, ABL2, ACKR3, ACSL3, ACSL6, AFDN, AFF1, AFF3, AFF4, AKAP9, AKT1, AKT2, ALDH2, ALK, AMER1, APC, ARHGAP26, ARHGEF12, ARID1A, ARID2, ARNT, ASPSCR1, ASXL1, ATF1, ATIC, ATM, ATRX, BAP1, BCL10, BCL11A, BCL11B, BCL2, BCL3, BCL6, BCL7A, BCL9, BCOR, BCR, BIRC3, BLM, BMPR1A, BRAF, BRCA1, BRCA2, BRD3, BRD4, BRIP1, BTG1, BUB1B, CAMTA1, CANT1, CARD11, CARS1, CBFA2T3, CBFB, CBL, CBLB, CBLC, CCDC6, CCNB1IP1, CCND1, CCND2, CCND3, CCNE1, CCNL1, CD274, CD74, CD79A, CD79B, CDC73, CDH1, CDH11, CDK12, CDK4, CDK6, CDKN2A, CDKN2C, CDX2, CEBPA, CEP43, CHCHD7, CHEK2, CHIC2, CHN1, CIC, CIITA, CLP1, CLTC, CLTCL1, CNBP, CNTRL, COL1A1, COX6C, CREB1, CREB3L1, CREB3L2, CREBBP, CRLF2, CRTC1, CRTC3, CTNNB1, CYLD, DAXX, DDB2, DDIT3, DDX10, DDX5, DDX6, DEK, DICER1, DNM2, DNMT3A, DUX4, EBF1, ECT2L, EGFR, EIF4A2, ELF4, ELK4, ELL, ELN, EML4, EP300, EPS15, ERBB2, ERC1, ERCC2, ERCC3, ERCC4, ERCC5, ERG, ETV1, ETV4, ETV5, ETV6, EWSR1, EXT1, EXT2, EZH2, EZR, FANCA, FANCC, FANCD2, FANCE, FANCF, FANCG, FAS, FBXO11, FBXW7, FCGR2B, FCRL4, FEV, FGFR1, FGFR2, FGFR3, FH, FHIT, FIP1L1, FLCN, FLI1, FLT3, FNBP1, FOXL2, FOXO1, FOXO3, FOXO4, FOXP1, FSTL3, FUBP1, FUS, GAS7, GATA1, GATA2, GATA3, GMPS, GNA11, GNAQ, GNAS, GOLGA5, GOPC, GPC3, GPHN, H3-3A, H4C9, HERPUD1, HEY1, HIP1, HLF, HMGA1, HMGA2, HNF1A, HNRNPA2B1, HOOK3, HOXA11, HOXA13, HOXA9, HOXC11, HOXC13, HOXD11, HOXD13, HRAS, HSP90AA1, HSP90AB1, IDH1, IDH2, IGH, IGK, IGL, IKZF1, IL2, IL21R, IL6ST, IL7R, IRF4, ITK, JAK1, JAK2, JAK3, JAZF1, JUN, KAT6A, KAT6B, KDM5A, KDM5C, KDM6A, KDR, KDSR, KIAA1549, KIF5B, KIT, KLF6, KLK2, KMT2A, KMT2C, KMT2D, KNL1, KRAS, KTN1, LASP1, LCK, LCP1, LHFPL6, LIFR, LMO1, LMO2, LPP, LRIG3, LYL1, MAF, MAFB, MALT1, MAML2, MAP2K1, MAP2K2, MAP2K4, MDM2, MDM4, MECOM, MED12, MEN1, MET, MITF, MLF1, MLH1, MLLT1, MLLT10, MLLT11, MLLT3, MLLT6, MN1, MNX1, MPL, MRTFA, MSH2, MSH6, MSI2, MSN, MTCP1, MUC1, MUTYH, MYB, MYC, MYCL, MYCN, MYD88, MYH11, MYH9, NACA, NBN, NCKIPSD, NCOA1, NCOA2, NCOA4, NDRG1, NF1, NF2, NFE2L2, NFIB, NFKB2, NIN, NKX2-1, NONO, NOTCH1, NOTCH2, NPM1, NR4A3, NRAS, NSD1, NSD2, NSD3, NTRK1, NTRK3, NUMA1, NUP214, NUP98, NUTM1, NUTM2A, NUTM2B, OLIG2, OMD, P2RY8, PAFAH1B2, PALB2, PATZ1, PAX3, PAX5, PAX7, PAX8, PBRM1, PBX1, PCM1, PCSK7, PDCD1LG2, PDE4DIP, PDGFB, PDGFRA, PDGFRB, PER1, PHF6, PHOX2B, PICALM, PIERCE2, PIK3CA, PIK3R1, PIM1, PLAG1, PML, PMS1, PMS2, POU2AF1, POU5F1, PPARG, PPP2R1A, PRCC, PRDM1, PRDM16, PRF1, PRKAR1A, PRRX1, PSIP1, PTCH1, PTEN, PTPN11, RABEP1, RAD51B, RAF1, RALGDS, RANBP17, RAP1GDS1, RARA, RB1, RBM15, RECQL4, REL, RET, RHOH, RMI2, RNF213, ROS1, RPL22, RPN1, RUNX1, RUNX1T1, SBDS, SDC4, SDHAF2, SDHB, SDHC, SDHD, SEPTIN10, SEPTIN6, SEPTIN7, SET, SETD2, SF3B1, SFPQ, SH2B3, SH3GL1, SLC34A2, SLC45A3, SMAD4, SMARCA4, SMARCB1, SMO, SNX29, SOCS1, SOX2, SPECC1, SRGAP3, SRSF2, SRSF3, SS18, SS18L1, SSX1, SSX2, SSX4, STIL, STK11, SUFU, SUZ12, SYK, TAF15, TAL1, TAL2, TCEA1, TCF12, TCF3, TCF7L2, TCL1A, TENT5C, TET1, TET2, TFE3, TFEB, TFG, TFPT, TFRC, THRAP3, TLX1, TLX3, TMPRSS2, TNFAIP3, TNFRSF14, TNFRSF17, TOP1, TP53, TPM3, TPM4, TPR, TRA, TRB, TRD, TRIM24, TRIM27, TRIM33, TRIP11, TSC1, TSC2, TSHR, TTL, U2AF1, USP6, VHL, VTI1A, WAS, WDCP, WIF1, WRN, WT1, WWTR1, XPA, XPC, XPO1, YWHAE, ZBTB16, ZMYM2, ZNF331, ZNF384, ZNF521, ZRSR2

Column: oncotarget-05-3697-s001.xlsx-487_CGC_genes-Translocation_Partner
Caption: Biotechnology Information (NCBI) [14] databases, 538 genes had official gene symbols and Entrez IDs (**Supplementary Table S1**)
Genes (80): ALK, BCL11B, BCL6, BIRC3, BRAF, CAMTA1, CBFB, CCND1, CIC, CIITA, COL1A1, CREBBP, CRLF2, DUX4, ERG, ETV1, ETV4, ETV6, EWSR1, FGFR1, FIP1L1, FOXO1, FUS, HMGA2, HOXA9, IGK, IGL, IL2, JAZF1, KMT2A, LPP, MALT1, MAML2, MECOM, MLLT10, MRTFA, MYC, MYH11, NCOA2, NFIB, NPM1, NTRK1, NUP214, NUP98, NUTM1, PAX3, PAX5, PAX8, PDGFRA, PDGFRB, PLAG1, PPARG, RAF1, RARA, RBM15, RET, ROS1, RUNX1, SLC45A3, SRGAP3, SS18, SSX1, SUZ12, SYK, TAF15, TAL1, TCF3, TCF7L2, TEC, TFE3, TFEB, TLX3, TNFRSF17, TRA, TRB, TRD, USP6, VTI1A, WWTR1, YWHAE

Column: oncotarget-05-3697-s001.xlsx-1855_Knonw_target_proteins-NCBI_Gene_symbol
Caption: Biotechnology Information (NCBI) [14] databases, 538 genes had official gene symbols and Entrez IDs (**Supplementary Table S1**)
Genes (1832): A2M, AADAT, AARS1, AARS2, AASS, ABAT, ABCA1, ABCB1, ABCB11, ABCC1, ABCC2, ABCC8, ABCC9, ABCD1, ABCG1, ABL1, ABL2, ABO, ACAA1, ACACA, ACACB, ACAD8, ACADM, ACADS, ACADSB, ACAN, ACAT1, ACAT2, ACE, ACE2, ACHE, ACOX1, ACP1, ACP3, ACSL1, ACSL3, ACSL4, ACSS1, ACSS2, ACTA1, ACTR2, ACTR3, ACVR1, ACVR1B, ACVRL1, ACY1, ACY3, ADA, ADAM28, ADAM33, ADAMTS5, ADCY1, ADCY2, ADCY5, ADH1A, ADH1B, ADH1C, ADH4, ADH5, ADH7, ADK, ADORA1, ADORA2A, ADORA2B, ADORA3, ADRA1A, ADRA1B, ADRA1D, ADRA2A, ADRA2B, ADRA2C, ADRB1, ADRB2, ADRB3, ADSS1, ADSS2, AFG3L2, AGTR1, AGTR2, AGXT, AGXT2, AHCY, AHR, AIFM1, AK1, AKR1A1, AKR1B1, AKR1B10, AKR1C1, AKR1C2, AKR1C3, AKR1C4, AKR1D1, AKT1, AKT2, ALAD, ALAS1, ALAS2, ALDH18A1, ALDH1A1, ALDH1A2, ALDH1A3, ALDH1B1, ALDH1L1, ALDH2, ALDH3A1, ALDH3A2, ALDH3B1, ALDH3B2, ALDH4A1, ALDH5A1, ALDH6A1, ALDH7A1, ALDH9A1, ALDOA, ALKBH2, ALKBH3, ALOX5, ALPG, ALPP, ALYREF, AMBP, AMD1, AMHR2, AMN, AMT, AMY1A, AMY2A, ANG, ANPEP, ANXA1, ANXA2, ANXA3, AOC3, APAF1, APEX1, APOE, APOH, APP, APRT, AQP1, AR, ARAF, ARF1, ARF4, ARF6, ARG1, ARG2, ARL5A, ARPC1B, ARPC2, ARPC3, ARPC4, ARPC5, ARSA, ARSD, ART1, ASGR2, ASIC1, ASIC2, ASL, ASMT, ASNS, ASPA, ASPH, ASRGL1, ASS1, ATIC, ATOX1, ATP1A1, ATP2A1, ATP2C1, ATP5F1A, ATP5F1B, ATP5F1C, ATP5F1D, ATP6V1A, ATP6V1B2, ATP6V1D, ATP8A1, AURKA, AURKB, AVP, AVPR1A, AVPR1B, AVPR2, AXIN1, AZGP1, AZU1, B2M, B3GAT1, B3GAT3, B4GALT1, B4GALT2, B4GALT3, B4GALT4, BAAT, BAG1, BBOX1, BCAT1, BCAT2, BCHE, BCL2, BDH1, BDKRB2, BEX3, BGLAP, BHMT, BHMT2, BLM, BLVRA, BLVRB, BPHL, BPI, BRAF, BST1, BTK, C1QA, C1QB, C1QC, C1R, C1S, C8G, CA1, CA10, CA11, CA12, CA13, CA14, CA2, CA3, CA4, CA5A, CA5B, CA7, CA8, CA9, CACNA1A, CACNA1B, CACNA1C, CACNA1D, CACNA1F, CACNA1G, CACNA1H, CACNA1I, CACNA1S, CACNA2D1, CACNA2D2, CACNA2D3, CACNB1, CACNB2, CACNB3, CACNB4, CACNG1, CAD, CALCR, CALM1, CALR, CALY, CAMK1D, CAMK1G, CAMK2A, CAMK2B, CAMK2G, CAMK4, CAMLG, CANT1, CANX, CAPN1, CARS1, CARS2, CARTPT, CASK, CASP1, CASP3, CAST, CAT, CAVIN4, CBR1, CBS, CCL2, CCL8, CCNA2, CCND1, CD1A, CD2, CD209, CD247, CD33, CD3D, CD3E, CD3G, CD4, CD44, CD46, CD52, CD55, CD80, CD86, CDC25B, CDH5, CDIPT, CDK2, CDK4, CDK5, CDK5R1, CDK6, CDK7, CDK8, CDK9, CDO1, CEACAM1, CEACAM5, CELA1, CES1, CFB, CFL1, CFTR, CGA, CHD1, CHEK1, CHIA, CHIT1, CHM, CHRFAM7A, CHRM1, CHRM2, CHRM3, CHRM4, CHRM5, CHRNA10, CHRNA2, CHRNA3, CHRNA4, CHRNA5, CHRNA6, CHRNA7, CHRNA9, CHRNB2, CHRNB3, CHRNB4, CKB, CKM, CKMT1A, CKMT2, CLC, CLCNKA, CLEC3B, CLK1, CLK3, CLPB, CLPP, CLPS, CLPX, CMA1, CMAS, CMPK1, CNR1, CNR2, COL1A1, COL1A2, COL2A1, COL3A1, COMP, COMT, COPG1, COX4I1, COX5A, COX6A2, COX6B1, COX6C, COX7A1, COX7B, COX7C, COX8A, COXFA4, COXFA4L2, CP, CPA1, CPB1, CPE, CPOX, CPT1A, CPT2, CRAT, CRB2, CREB1, CRH, CROT, CRP, CRPPA, CRYBB1, CRYGD, CRYZ, CSAD, CSF1R, CSF2RA, CSF2RB, CSF3R, CSK, CSNK1G1, CSNK1G2, CSNK1G3, CSNK2A1, CSNK2A2, CTBP1, CTH, CTLA4, CTNNB1, CTNS, CTPS1, CTRB1, CTSA, CTSB, CTSD, CTSG, CTSH, CTSK, CTSL, CTSV, CUBN, CUL9, CUTA, CXCL1, CXCL12, CXCL9, CXCR1, CXCR4, CYB5A, CYB5R3, CYC1, CYCS, CYGB, CYP11A1, CYP11B1, CYP17A1, CYP19A1, CYP27B1, CYP2B6, CYP2C18, CYP2C8, CYP2C9, CYP2D6, CYP3A4, CYP3A5, CYP4A11, CYP51A1, CYRIB, CYSLTR1, CYSLTR2, CYTH2, DAO, DAPK1, DAPK3, DAPP1, DARS1, DARS2, DBH, DBNL, DCD, DCK, DCPS, DCTD, DCXR, DDAH1, DDAH2, DDC, DDR1, DDX6, DECR1, DEFA1, DGKA, DGKD, DGKG, DHCR7, DHFR, DHFR2, DHODH, DHPS, DHRS11, DHRS3, DHRS4, DHRS4L2, DLAT, DLD, DMPK, DNMT1, DNPEP, DPP4, DPP6, DPYD, DRD1, DRD2, DRD3, DRD4, DRD5, DSTN, DUSP23, DUT, DYRK1A, EARS2, ECI1, ECI2, EDA, EDNRA, EDNRB, EEF2, EGF, EGFR, EGLN1, EGLN2, EGLN3, EHHADH, EIF4E, ELANE, ELN, ELOVL4, ENO1, ENPEP, ENPP1, EPHA2, EPHA7, EPHB4, EPRS1, EPX, ERBB2, ERN1, ERVW-1, ESD, ESR1, ESR2, ESRRA, ESRRG, ETFDH, F10, F11, F13A1, F2, F2R, F3, F5, F7, F8, F9, FAAH, FABP6, FADS1, FADS2, FARS2, FARSA, FARSB, FASN, FBN2, FBP1, FCER1A, FCER1G, FCGR1A, FCGR2A, FCGR2B, FCGR2C, FCGR3A, FCGR3B, FDPS, FDX1, FECH, FFAR1, FGA, FGB, FGF1, FGF2, FGF4, FGFR1, FGFR2, FGFR3, FGFR4, FGG, FHIT, FKBP1A, FLT1, FLT3, FLT4, FNTA, FNTB, FOLH1, FOLR2, FOLR3, FOS, FPGS, FPR1, FSHR, FTCD, FTH1, FTL, FUCA1, FURIN, FXYD2, FYN, GAA, GABBR1, GABBR2, GABRA1, GABRA2, GABRA3, GABRA4, GABRA5, GABRA6, GABRB1, GABRB2, GABRB3, GABRD, GABRE, GABRG1, GABRG2, GABRG3, GABRP, GABRQ, GABRR1, GABRR2, GABRR3, GAD1, GAD2, GADL1, GALE, GALK1, GALM, GALT, GAMT, GAPDH, GAPDHS, GART, GATB, GATM, GBA1, GCA, GCAT, GCDH, GCGR, GCH1, GCK, GCLC, GCLM, GCSH, GET3, GFER, GFUS, GGCX, GGPS1, GGT1, GHR, GJA1, GLA, GLDC, GLIPR2, GLO1, GLP1R, GLP2R, GLRA1, GLRA2, GLRA3, GLRB, GLRX, GLRX2, GLS, GLS2, GLTP, GLUD1, GLUD2, GLUL, GLYAT, GLYATL1, GLYATL2, GM2A, GMDS, GMPR, GMPS, GNAS, GNAT1, GNB1, GNG2, GNGT1, GNLY, GNMT, GNPDA1, GNPTAB, GNRHR, GOT1, GOT2, GP1BA, GP9, GPD1, GPHN, GPI, GPR18, GPRC5A, GPT, GPT2, GPX1, GPX2, GPX3, GPX4, GPX5, GPX6, GPX7, GPX8, GRIA1, GRIA2, GRIA3, GRIA4, GRID1, GRID2, GRIK1, GRIK2, GRIK3, GRIK4, GRIK5, GRIN1, GRIN2A, GRIN2B, GRIN2C, GRIN2D, GRIN3A, GRIN3B, GRK2, GRK3, GRM1, GRM2, GRM3, GRM4, GRM5, GRM7, GRM8, GSK3B, GSN, GSR, GSS, GSTA1, GSTA2, GSTA3, GSTA4, GSTA5, GSTK1, GSTM1, GSTM2, GSTM3, GSTM4, GSTM5, GSTO1, GSTO2, GSTP1, GSTT1, GSTZ1, GUCA1A, GUK1, GUSB, GZMB, H6PD, HADH, HADHA, HAGH, HAL, HAO1, HARS1, HASPIN, HBA1, HBB, HCAR2, HCAR3, HCK, HDAC1, HDAC2, HDAC3, HDAC6, HDAC7, HDAC8, HDAC9, HDC, HEMK1, HEXB, HGF, HHEX, HIBADH, HIBCH, HIF1A, HIF1AN, HINT1, HK1, HLA-A, HLA-B, HLA-DQA2, HLCS, HMGCR, HMOX1, HMOX2, HNF4A, HNF4G, HNMT, HPGD, HPGDS, HPN, HPRT1, HRAS, HRH1, HRH2, HRH3, HRH4, HS3ST3A1, HSD11B1, HSD11B2, HSD17B1, HSD17B10, HSD17B11, HSD17B2, HSD17B3, HSD17B4, HSD17B6, HSD17B7, HSD17B8, HSD3B1, HSD3B2, HSP90AA1, HSP90AB1, HSP90B1, HSPA1A, HSPA5, HSPA8, HSPG2, HTR1A, HTR1B, HTR1D, HTR1E, HTR1F, HTR2A, HTR2B, HTR2C, HTR3A, HTR4, HTR6, HTR7, IARS1, IARS2, ICAM1, IDE, IDH1, IDH3A, IDH3B, IDH3G, IDI1, IFNAR1, IFNAR2, IFNB1, IFNG, IFNGR1, IFNGR2, IGF1, IGF1R, IGF2R, IGFBP3, IGFBP7, IKBKB, IL12B, IL1B, IL2RA, IL2RB, IL2RG, IL3, IL3RA, IL5, IL6, IL6R, IMMT, IMPA1, IMPA2, IMPDH1, IMPDH2, INCENP, INHA, INPP1, INS, INSR, IRAK4, IRS1, ISG20, ISYNA1, ITGA2B, ITGA4, ITGAL, ITGAV, ITGB1, ITGB2, ITGB3, ITK, ITPKA, ITPRID2, IVD, IYD, JAK2, JAK3, JUN, KARS1, KAT2B, KCNA1, KCNC4, KCND2, KCND3, KCNE1, KCNH2, KCNH6, KCNH7, KCNJ1, KCNJ11, KCNJ12, KCNJ3, KCNJ5, KCNJ6, KCNJ8, KCNK1, KCNK2, KCNK3, KCNK6, KCNK9, KCNMA1, KCNMB1, KCNMB2, KCNMB3, KCNMB4, KCNN1, KCNN2, KCNN3, KCNN4, KCNQ1, KCNQ2, KCNQ3, KDM5D, KDR, KIF11, KIF1A, KIF5B, KIT, KLK1, KLK6, KRAS, KRT7, KRT8, KYAT1, KYAT3, KYNU, L3HYPDH, L3MBTL1, LARS1, LARS2, LCK, LCMT1, LCMT2, LCN2, LCT, LCTL, LDHA, LDHAL6A, LDHAL6B, LDHB, LDHC, LDLR, LGALS2, LGALS7, LGALS9, LGSN, LHCGR, LIAS, LIG1, LIG3, LIPF, LIPJ, LIPT1, LMAN1, LPA, LRAT, LRP1, LRP2, LRRCC1, LTA, LTA4H, LTC4S, LTF, LY96, LYN, MAF, MAN1B1, MAN2A1, MAN2B1, MAN2C1, MAOA, MAOB, MAP1A, MAP2, MAP2K1, MAP3K9, MAPK1, MAPK10, MAPK12, MAPK14, MAPK3, MAPK8, MAPK8IP1, MAPK9, MAPKAPK2, MAPKAPK3, MAT1A, MAT2A, MATN1, MC2R, MCCC1, MCCC2, MCFD2, MDH1, MDH2, ME1, ME2, ME3, MED1, MERTK, MET, METAP1, METAP2, MGAM, MGMT, MGST1, MGST2, MGST3, MIF, MMAA, MMAB, MMACHC, MME, MMP1, MMP10, MMP11, MMP12, MMP13, MMP14, MMP15, MMP16, MMP17, MMP19, MMP2, MMP20, MMP21, MMP23B, MMP24, MMP25, MMP26, MMP27, MMP28, MMP3, MMP7, MMP8, MMUT, MOCOS, MPO, MPST, MR1, MRS2, MRTFA, MS4A1, MS4A2, MSMO1, MSRA, MTAP, MTFMT, MTHFD1, MTHFD2, MTHFR, MTNR1A, MTNR1B, MTOR, MTR, MTRR, MTTP, MUC2, MVK, MYH14, MYH7, MYL12A, MYL6B, NADSYN1, NAE1, NAGA, NAGK, NAGLU, NAGPA, NAGS, NARS1, NARS2, NCOA1, NCOA2, NCOA5, NCOR2, NDE1, NDST1, NDUFA1, NDUFA10, NDUFA11, NDUFA12, NDUFA13, NDUFA2, NDUFA3, NDUFA5, NDUFA6, NDUFA7, NDUFA8, NDUFA9, NDUFAB1, NDUFB1, NDUFB10, NDUFB2, NDUFB3, NDUFB4, NDUFB5, NDUFB6, NDUFB7, NDUFB8, NDUFB9, NDUFC1, NDUFC2, NDUFS1, NDUFS2, NDUFS3, NDUFS4, NDUFS5, NDUFS6, NDUFS7, NDUFS8, NDUFV1, NDUFV2, NDUFV3, NEIL1, NEK2, NEU1, NEU2, NFE2L1, NFKB1, NFKB2, NFS1, NGB, NGF, NID1, NISCH, NME1, NME2, NMNAT1, NMNAT3, NMT1, NMT2, NNMT, NNT, NOC2L, NOS1, NOS2, NOS3, NOXO1, NPC1L1, NPPB, NPR3, NPSR1, NPTXR, NPY, NPY2R, NQO1, NQO2, NR0B1, NR0B2, NR1H2, NR1H3, NR1H4, NR1I2, NR1I3, NR3C1, NR3C2, NRIP1, NRP1, NSDHL, NT5C2, NT5E, NTRK1, NTSR2, NUCB1, NUDT9, OAT, OAZ1, OAZ2, OAZ3, ODC1, OGDH, OGFOD1, OGFOD2, OPLAH, OPRD1, OPRK1, OPRL1, OPRM1, OTC, OXCT1, OXCT2, OXT, OXTR, P2RY12, P2RY2, P3H1, P3H2, P3H3, P4HA1, P4HA2, P4HB, P4HTM, PADI1, PADI2, PADI3, PADI4, PADI6, PAEP, PAFAH1B3, PAH, PAICS, PAM, PANX1, PAPSS1, PARK7, PARP1, PARP15, PARP2, PARP3, PARS2, PBRM1, PC, PCCA, PCCB, PCDH8, PCK1, PCMT1, PCSK1, PCSK2, PCYT1A, PCYT1B, PDC, PDE10A, PDE11A, PDE1A, PDE1B, PDE2A, PDE3A, PDE3B, PDE4A, PDE4B, PDE4C, PDE4D, PDE5A, PDE6G, PDE6H, PDE7A, PDE7B, PDE8A, PDE8B, PDE9A, PDF, PDGFRA, PDGFRB, PDHA1, PDHA2, PDHB, PDHX, PDK1, PDK2, PDK3, PDK4, PDP1, PDPK1, PDSS1, PDXDC1, PDXK, PDXP, PECR, PF4, PFAS, PFKFB1, PFKFB4, PFKM, PFN2, PGA3, PGD, PGGT1B, PGR, PHGDH, PHOSPHO1, PHYH, PHYKPL, PIGA, PIK3C3, PIK3CA, PIK3CD, PIK3CG, PIK3R1, PIK3R2, PIK3R3, PIM1, PIN1, PIPOX, PISD, PKD1, PKIA, PKLR, PKM, PLA2G15, PLA2G1B, PLA2G2A, PLA2G2E, PLA2G4A, PLA2G6, PLA2G7, PLAT, PLAU, PLAUR, PLCL1, PLD1, PLD2, PLEKHA1, PLEKHA4, PLG, PLK1, PLOD1, PLOD2, PLOD3, PLPBP, PMAIP1, PMP2, PMS2, PNLIP, PNLIPRP2, PNMT, PNP, PNPO, POLA1, POLA2, POLB, POLE, POLE2, POLE3, POLE4, POLK, POMC, PON1, POR, PPARA, PPARD, PPARG, PPAT, PPBP, PPCDC, PPIA, PPIB, PPIC, PPIF, PPIG, PPIH, PPP1CA, PPP2CA, PPP2CB, PPP2R1A, PPP2R2A, PPP2R5C, PPP3CA, PPP3R1, PPP3R2, PPP4C, PRCP, PRDX2, PRDX5, PRDX6, PREP, PRG2, PRKAA1, PRKAB1, PRKAB2, PRKACA, PRKAR1A, PRKCA, PRKCB, PRKCD, PRKCI, PRKCQ, PRLR, PRNP, PROC, PROCR, PRODH, PROS1, PROZ, PRSS1, PRSS3, PSAT1, PSMA1, PSMA2, PSMA3, PSMA4, PSMA5, PSMA6, PSMA7, PSMB1, PSMB2, PSMB3, PSMB4, PSMB5, PSMB6, PSMB7, PSMD1, PSMD14, PSMD2, PTCRA, PTDSS1, PTDSS2, PTGDR, PTGDR2, PTGER1, PTGER2, PTGER3, PTGER4, PTGFR, PTGIR, PTGIS, PTGR1, PTGR2, PTGS1, PTGS2, PTH, PTK2, PTK2B, PTPN1, PTPN4, PTPN6, PTPRE, PTPRS, PVR, PYCR1, PYCR2, PYGB, PYGL, PYGM, QDPR, QPRT, RAB6A, RAB9A, RABGGTA, RABGGTB, RAC1, RAD51, RAF1, RAMP1, RAMP2, RAMP3, RAP2A, RARA, RARB, RARG, RARRES1, RB1, RBKS, RBM14, RBP1, RBP3, RCVRN, RDH11, RDH12, RDH13, RDH14, RDH5, RDH8, REG1A, RELA, REN, RENBP, RET, RETSAT, RFK, RFXANK, RHO, RHOA, RHOB, RIDA, RLBP1, RNASE1, RNASE2, RNASE3, RNASE4, ROCK1, ROCK2, RORB, RPIA, RPL10L, RPL11, RPL13A, RPL15, RPL19, RPL23, RPL23A, RPL26L1, RPL3, RPL37, RPL5, RPL8, RPLP2, RPS6KA1, RRM1, RRM2, RRM2B, RSL24D1, RTCA, RTN4R, RXRA, RXRB, RXRG, RYR1, S100A1, S100A11, S100A12, S100A13, S100A2, S100A4, S100A7, S100B, S100G, S100P, SAA1, SCARB1, SCN10A, SCN11A, SCN1A, SCN1B, SCN2A, SCN2B, SCN3A, SCN3B, SCN4A, SCN4B, SCN5A, SCN9A, SCNN1A, SCNN1B, SCNN1D, SCNN1G, SCPEP1, SDC2, SDHA, SDHB, SDHC, SDHD, SDS, SDSL, SEC14L2, SEC14L3, SEC14L4, SELE, SELP, SEPSECS, SERPINA1, SERPINA5, SERPINB2, SERPINB5, SERPINB6, SERPINC1, SERPIND1, SERPINE1, SETD7, SFRP1, SFTPD, SGK1, SGPL1, SGSM3, SHC1, SHMT1, SHMT2, SI, SIGLEC7, SIGMAR1, SIRT5, SKP1, SLC12A1, SLC12A2, SLC12A3, SLC12A4, SLC12A5, SLC12A6, SLC12A7, SLC13A1, SLC13A2, SLC13A3, SLC16A1, SLC16A2, SLC16A3, SLC16A4, SLC16A5, SLC16A6, SLC16A7, SLC16A8, SLC18A2, SLC19A2, SLC19A3, SLC1A1, SLC1A2, SLC1A3, SLC1A4, SLC1A5, SLC1A6, SLC1A7, SLC22A11, SLC22A4, SLC22A5, SLC22A6, SLC22A8, SLC23A1, SLC25A10, SLC25A12, SLC25A13, SLC25A15, SLC25A18, SLC25A2, SLC25A20, SLC25A22, SLC25A29, SLC25A4, SLC25A5, SLC25A6, SLC29A1, SLC32A1, SLC36A1, SLC38A3, SLC3A1, SLC5A6, SLC6A14, SLC6A2, SLC6A3, SLC6A4, SLC6A5, SLC6A7, SLC6A8, SLC6A9, SLC7A1, SLC7A11, SLC7A2, SLC7A3, SLC7A4, SLC7A8, SLC7A9, SLC8A1, SLC9A1, SLC9A6, SLCO2B1, SLK, SMOX, SMPD1, SMPD3, SMPD4, SMS, SNAP25, SNRPA, SNU13, SOAT1, SOD1, SORD, SPIRE2, SPR, SPTLC1, SPTLC2, SPTLC3, SRC, SRD5A1, SRD5A2, SRPK2, SRR, SST, SSTR1, SSTR2, SSTR5, ST14, STAT5B, STK17B, STK26, STMN4, STS, SUCLA2, SUCLG1, SUCLG2, SUCNR1, SULT1A1, SULT1B1, SULT1E1, SULT2A1, SULT2B1, SUOX, SV2A, SYK, SYNC, SYT2, SYTL4, TAAR1, TAAR6, TACR1, TAP1, TARS1, TARS2, TAS1R2, TAT, TBX22, TBXA2R, TBXAS1, TCN1, TEK, TF, TFPI, TGFBR1, TGM2, TGM3, TH, THBD, THNSL1, THRA, THRB, TK1, TKTL1, TLR2, TLR4, TLR7, TLR8, TLR9, TMLHE, TNF, TNFRSF1B, TNFSF11, TNFSF13B, TNK2, TNNC1, TNNC2, TNNI3, TOP1, TOP1MT, TOP2A, TOP2B, TPH1, TPI1, TPK1, TPMT, TPO, TPR, TPSB2, TPSG1, TRAM1, TRAPPC1, TRAPPC2, TRAPPC3, TRAPPC4, TRAPPC5, TRAPPC6A, TRAPPC6B, TRDMT1, TREM1, TRIM13, TRPA1, TRPM8, TRPV1, TRPV3, TSPO, TST, TTK, TUBA1A, TUBA1B, TUBA1C, TUBA3C, TUBA4A, TUBA8, TUBB, TUBB1, TUBB2B, TUBB3, TUBB4A, TUBB4B, TUBD1, TUBE1, TUBG1, TXNDC12, TXNRD1, TYK2, TYMP, TYMS, TYR, UAP1, UCK2, UGDH, UGT1A9, UGT3A1, UPP1, UPRT, UQCR10, UQCR11, UQCRB, UQCRC1, UQCRC2, UQCRFS1, UQCRH, UQCRQ, UTP25, VAMP1, VAMP2, VARS1, VCAM1, VDAC1, VDAC2, VDAC3, VDR, VEGFA, VKORC1, VKORC1L1, VTN, VWF, WARS1, WARS2, WDFY2, WEE1, XDH, XRCC4, XYLB, YARS1, YARS2, YES1, YME1L1, ZAP70
